Paper: PMC11546459 (part 1 of 3)
Gene lists read by software from the paper's tables and supplementary files (Rummagene). Names were converted to human gene symbols, whatever the organism studied; row order is not kept.

Column: mmc1.pdf-6-Unnamed_2; mmc3.pdf-18-Unnamed_2
Genes (8): CD93, CCL4, CCL4L2, PDCD5, IL1B, CD274, CCL7, CCL5

Column: mmc2.xlsx-B_intermediate-Unnamed_0
Genes (46): MX1, HLA-DQA2, EPSTI1, HERPUD1, IFI6, LGALS1, PSAP, IFITM3, OAS3, MSMO1, ZFP36L2, PARP14, HMGCS1, TUBB, IFITM2, SOCS1, PSME2, TPI1, ISG15, LY9, BAX, FTH1, WDFY1, TRIM22, FTL, RPS27L, CCL5, GBP5, PLSCR1, BNIP3L, TYMP, IFI44L, PTPN1, XAF1, STAG3, IFI35, TYROBP, PHPT1, GBP1, IFITM1, HMGCR, STAT1, SMC6, RGS2, HERC5, GAPDH

Column: mmc2.xlsx-B_memory-Unnamed_0
Genes (28): BST2, ISG15, TRIM22, BNIP3L, LY6E, RPS27L, CCL5, TUBB, BATF, PSME2, HLA-DQA2, TUBB4B, FTL, BAX, HLA-DQA1, HERPUD1, ZFP36L2, PTPN1, PHPT1, FCMR, PRDX1, TUBA1B, IFITM1, CD70, S100A11, CXCR4, IFI6, IFI30

Column: mmc2.xlsx-B_naive-Unnamed_0
Genes (45): HERC6, IRF7, PSMB9, PHPT1, CD44, EPSTI1, GAPDH, PKM, EIF2AK2, STAG3, IFITM2, LY9, COX5A, IFIT1, TGFBR2, HERC5, XRN1, TAP1, OASL, TNFSF10, TPI1, IFI44L, IFITM3, SAT1, SOCS1, SAMD9L, TUBA1B, NFKBIA, ISG15, UBE2L6, ENO1, MX2, MX1, IFI6, BAX, IFITM1, PLAC8, BST2, IFI30, MT2A, UCP2, PSME2, IFIT3, TRIM22, RPS27L

Column: mmc2.xlsx-CD4_CTL-Unnamed_0
Genes (329): SELENOT, TOPORS, SH3BP5, YWHAZ, UHMK1, VCPIP1, RPS5, RCSD1, MAP4, DNAJC1, EIF2AK4, STK10, NICOL1, ITSN2, RPS3A, XAF1, FOS, EP400, TNIP1, OVCA2, TNFRSF1B, TMEM14C, JAML, DEF6, ISG15, IFI44, MT-ND2, RPS29, CXCL8, BIRC6, RB1, TOR1A, EZR, VDAC2, WDR83OS, SYNRG, KLRC1, SHISAL2A, FLI1, GZMH, LY6E, MAP7D1, CD7, SAT1, H4C3, SETD3, ZFAND6, TMSB10, CNPY3, TOX, EIF2AK2, LAG3, SOD2, ARHGEF7, EPSTI1, NCOR2, NXPH4, CUL3, PEA15, VAPA, ESYT1, N4BP1, CDK2AP2, SLAMF7, CD96, DOCK10, VRK1, PARP14, MZT2B, NFATC2, OGT, BMAL1, KEAP1, SELL, MYL12A, MACO1, CCL5, ABHD14A, RNF10, EEF1B2, STMN1, GSTO1, LAP3, SH2D1B, RPSA, ACTB, UTP11, DDX23, TPGS1, GIMAP8, HLA-E, CD82, PCM1, C1orf122, TMEM87A, FTH1, HADHB, LUC7L, CTR9, KMT2C, POLR2J, USP15, REV1, XPC, EIF4A3, RSAD2, ATP6V1G1, ZC3H7A, ACADVL, OAS1, CD3D, NOC2L, MYH9, BUD23, ARMC10, SLC39A10, CD2, N4BP2L2, HERC5, CMPK2, LTB, AHNAK, S100A4, CD99, SOCS1, AHSA1, GIMAP2, ACD, TIMP1, LEF1, CSTB, ATP2A3, HNRNPF, CXCR3, SLC66A3, NIBAN1, IFI30, NFKBIA, CRLF3, HLA-DRB5, ZNF581, PTGER4, BST2, SH3BP1, ATP6V1F, DIMT1, RBL2, PDE4B, IRF7, SNRPF, RTF1, BTG2, TRIM22, TYMP, CCL4, SYNE2, CCR7, GTF3A, MED30, DSTN, PABPC1, RORA, HDLBP, NRBF2, FXR1, SMCHD1, ABHD2, IL1B, VPS26B, ITGB1, IFI44L, ICAM3, RPS27L, ITFG1, HYOU1, NAA38, SHISA5, COX7B, RPS8, BLTP2, EEF2, CFLAR, PLGRKT, SPCS2, RPL37, SREBF2, DDT, SRCAP, ZNF683, EMP3, MX1, PFDN2, MLLT3, RPL8, RBBP7, TRAF5, MGAT1, SDHC, NCK1, TMBIM4, IFITM1, DDX60L, YY1AP1, NUB1, DYNC1H1, CLIC3, GPR65, TRIM21, RGS19, SLC71A1, SATB1, MIEF1, ARID5A, GLRX, OAS3, CD3G, YWHAH, PRDX1, CTSB, GNLY, MAPRE2, CLTB, RNF40, ATRX, MCM5, MMP24OS, STX17, COXFA4L3, MAT2B, EIF3E, CRIP1, ANXA2, NME2, RIPOR2, FMNL1, PTDSS1, RPS21, CTDSP2, EIF4B, CTBP1, S100A11, ZNF394, NMB, ADAR, TMEM123, ADA2, MT2A, UBE2E3, ISG20, TCF7, RPL5, CD52, SCAP, NMT1, ODF2L, RNF213, CD300A, IFIT5, HPRT1, CEBPG, RBMS1, DUSP2, VPS26A, FNBP1, CCL2, HDAC2, AK3, RPL41, CYTH2, NFKBIZ, ATF6B, BAX, PAXX, IFI6, MYC, PFDN4, PLSCR1, MX2, IFIT3, KLRD1, CDK13, CCL4L2, SH3BGRL3, IL10RA, CLCN3, ERN1, APPBP2, ANXA5, PSMA6, UBA1, MRPL50, IFIT1, LGALS1, ARHGDIA, ANKRD12, MYL12B, IER2, AAMP, IDS, GNL3, PSMD8, OAS2, TVP23B, IL7R, KLF6, MT-ND3, CALM3, PDE3B, VIM, OASL, AZI2, STAT1, UTP23, SOCS3, ADA, HLA-DRB1, GNA13, SEC61A1, CYTIP, DARS1, GGNBP2, TWF2, EEF1G, NAMPT, EML4, ZFAND2B, TYROBP, ASCC3, GRB2

Column: mmc2.xlsx-CD4_Naive-Unnamed_0
Genes (26): TRIM22, PLSCR1, ISG15, IFIT1, IFIT3, SNRPD3, CORO1B, IFITM1, IFI44L, ISG20, RSAD2, MT2A, EIF2AK2, OAS1, IRF7, IFI6, BST2, PSMB9, XAF1, HERC5, MX1, STAT1, PSME2, RPL41, LY6E, SAT1

Column: mmc2.xlsx-CD4_TCM-Unnamed_0
Genes (56): HERC5, OAS2, RPL41, IFITM1, GBP5, PSMB9, PARP9, STAT1, IFI6, MX2, OAS1, PHF11, DRAP1, GBP1, MX1, XAF1, AHNAK, ADGRE5, BST2, RNF213, DDX60L, CXCL5, SAT1, SYNE2, PSME2, IFI44, IRF7, RSAD2, EPSTI1, PARP14, IFIT1, IFIH1, TAP1, LY6E, TYMP, IFI44L, EIF2AK2, ISG20, CMPK2, TRIM22, MT2A, PLSCR1, OASL, IFI35, OAS3, IFIT3, HERC6, GBP4, SAMD9L, CCL5, DDX60, ISG15, IFITM3, UBE2L6, RPS29, SAMD9

Column: mmc2.xlsx-CD4_TEM-Unnamed_0
Genes (18): PSME2, FOS, CXCL8, PKM, IFITM1, IFI30, BIRC6, CLK1, RPL22L1, MT2A, TYROBP, IFI6, ADAM10, BNIP3L, HSPA1A, GAPDH, COTL1, STAT1

Column: mmc2.xlsx-CD8_Naive-Unnamed_0
Genes (12): LY6E, BAX, PSME2, ISG15, MX1, IFITM1, IFI6, GAPDH, IFI44L, STAT1, XAF1, TRIM22

Column: mmc2.xlsx-CD8_TCM-Unnamed_0
Genes (7): CORO1B, TPI1, GNLY, FOS, IFI6, CXCL5, GAPDH

Column: mmc2.xlsx-CD8_TEM-Unnamed_0
Genes (19): IFIT1, CD8B, IFIT3, ISG15, BAX, LAG3, COTL1, HLA-DRB1, IFI6, IL1B, MT2A, KLRC2, SOD2, TYROBP, RPS27L, IFI44L, SH2D1B, ISG20, MX1

Column: mmc2.xlsx-CD14_Mono-Unnamed_0
Genes (307): FCMR, CXCR4, TMSB10, MT-ND4L, MMP14, IRF2BP2, ITGAX, PGK1, LCP2, LYZ, NAMPT, RBM17, APLP2, ZFP36, EBI3, DNAJC3, POR, ETS2, PSMB8, GCH1, LMNA, PECAM1, PLGRKT, ITGB8, MT-CO1, P4HA1, TNFRSF6B, COX17, PTPN2, PLAC8, AKR1B1, GNG10, TREM1, MT2A, TCIRG1, CST3, SLC2A3, OPTN, FCGR3A, LDHA, TMEM51, IFI30, RNASET2, FNDC3A, TUBB, FCN1, COTL1, C1QTNF1, RASSF4, CYP27A1, ARL4C, PTMA, MAP1LC3A, LITAF, APOBR, ISG20, VIM, ADAM8, MRPL52, XAF1, ZFP36L1, CSTA, FPR3, FCAR, NCF1, LAIR1, BATF, RNF144B, RNASE1, WTAP, GADD45B, CCL7, ERO1A, GRINA, FTL, HIF1A, IL18BP, PIK3AP1, ZNF385A, SULF2, MAFB, MGST1, PGAM1, TRIM22, SLCO4A1, SLC7A11, ITPR1, LTA4H, CD47, LAMP1, SERPINB9, EHD1, SLC2A6, BTG1, MBP, TNS1, PLSCR1, CXCL16, MERTK, DRAM1, MACF1, MMP9, SOCS1, ENO1, BNIP3, ARHGDIB, MARCKS, PKM, HEXB, LY6E, NCF2, MT-CYB, NDUFV2, FAM162A, TMEM176B, FTH1, GPNMB, PLXDC2, ZC3H12A, MCEMP1, CXCL6, FNIP2, IFITM3, VCAN, TXNIP, ACSL1, MPEG1, VMO1, ISG15, CCL5, KCNAB2, SLC25A37, IDO1, MX1, GRN, RCBTB2, TNFAIP2, PAG1, SOCS3, IL1RN, LILRB2, IFITM1, CALM1, AIF1, SERPINB1, IFIT3, CYTIP, SMIM3, SLC16A3, UXT, PRELID1, CEMIP, CYBB, PTPN1, MYO9B, COXFA4L3, DOK2, GLRX, TXN, MYO1G, HS3ST3B1, PLA2G7, OAS3, SLC39A8, IL10, DDIT4, NDRG1, NPL, RAB31, EREG, BNIP3L, CLEC4A, CSF1R, GAPDH, PPP1R14B, LRP1, MPZL1, DOCK8, S100A9, G0S2, NBPF19, MNMIP1, ITM2B, BTG2, GLUL, TNIP1, ALDOA, LSP1, CHST2, SIGLEC15, VEGFA, S100A6, DUSP6, QSOX1, PSME2, TNIP3, DUSP4, PLEC, IL1B, PDCD5, ADAP2, CTSL, PSMB9, CTSD, RNF19B, EML4, GCA, EVI2B, MT-CO3, EMP3, PID1, HCST, IFI35, HCK, C1orf21, TPT1, CD300E, S100A4, LAPTM5, CD14, RIN2, C5AR1, FUCA1, ADA, AP1S2, SGK1, ZFP36L2, PTAFR, CALM2, HBEGF, ITGB2, GPI, TNFAIP6, TYROBP, CD93, SLAMF9, MIF, NPC2, PPBP, SLAMF7, STAB1, ACP5, CALR, TKT, MARCKSL1, HILPDA, PIM3, PFDN5, IL7R, MPP1, CASP1, EEF1A1, SEC62, ACOD1, LIMK2, UBE2L6, SH3PXD2B, MACROH2A1, IRF1, GRAMD1A, CLEC5A, UCP2, HERC5, MMP19, PLIN2, ATF5, CXCL1, THBS1, PCBP1, PSAP, NINJ1, CD274, HM13, LAP3, TPI1, PLD3, TAGLN2, VSIR, PIM1, PPDPF, JUN, CCL4, HRH2, BCL2A1, GLIPR1, UPP1, LILRA5, ACSL4, GBP1, SLAMF1, SOD2, CCL4L2, CLIC4, FOS, RXRA, ASAH1, SNX10, NME2, PNRC1, TGFBI, SLC25A19, FCGRT, CCL20, IFNGR1, STOM, C1orf122, IFI6

Column: mmc2.xlsx-CD16_Mono-Unnamed_0
Genes (949): LAMP2, POR, BATF, ENG, RPS14, CITED2, HSPD1, FXYD5, SLC6A6, GNLY, SNX10, PTPRC, RPL29, CTNS, PLEKHO1, CPNE3, SLC66A3, RPS19, PGAM1, NPC2, SRD5A3, HNRNPC, LPXN, RASA1, CREBRF, GRN, AQP9, ARHGAP18, YIPF3, SYF2, CD86, FCGR3A, HNRNPM, LAIR1, MRPL52, LRPAP1, RNF167, IFNGR1, MGST1, PLEC, PTPRA, CALHM6, POLR2J3, IL17RA, SLC25A37, TKT, WIPI1, CCL23, CXCR4, SEC61B, VASH1, CCL4, MARK2, MICALL1, MT-ND1, FAM120A, SON, SOCS3, SERPINB9, CELF2, RASSF4, PYCARD, NISCH, PAK1, PRPF38B, HCLS1, EVI2B, SULF2, IL10RA, NDUFB2, COXFA4L3, JUN, LAMP1, MT-ATP8, CD4, OPTN, IER3, RCBTB2, MT-CO3, MBD4, IRAK1, FPR1, IL2RG, SIGLEC1, COLGALT1, BNIP3, RWDD1, HERPUD1, HSBP1, IGFLR1, TGFBR2, PRCP, ABCG1, MT1F, GUSB, LTBR, PNRC1, CCL4L2, FCN1, MRPS24, BPTF, FAM177A1, HLA-DMA, CD300A, SRP9, LPIN2, SIGLEC9, SEPHS2, ITGB2, NCF2, CREB1, ATRX, CPVL, TNIP1, THYN1, ACTG1, ADORA2A, ARL6IP5, CFD, IFNAR1, SLC44A1, IFI30, GRAMD1A, GPNMB, JPT1, IRF2, CYSTM1, CD58, PECAM1, PFKFB3, SARAF, TOR2A, GGA1, CAST, LILRA5, SEC11A, CSF2RA, BTG3, TOMM20, JMJD1C, ATP6V0E1, SF3B1, USP4, AGRN, CCL3L1, SLAMF7, CSF1R, HSPA6, IDS, ACADVL, SOCS1, NUP214, ICAM3, COX8A, TPI1, SLC5A3, SIPA1L1, KIF22, ZFP36, SLC16A3, VAMP4, TNFAIP2, TRAF3IP2, ANXA1, MPP1, STAU1, ZNF638, ATOX1, RPL8, CTNND1, EML4, RASSF5, IL1RN, LMNA, HELZ, SKAP2, C3orf38, CKLF, ZNF688, HLA-B, TXNDC12, HSD17B4, CCPG1, RNF44, PIM3, CCL8, ARHGDIB, TBC1D10A, MS4A7, TAP1, BSG, FSD1L, ITGAX, TMEM134, PTGS2, JAK1, CALR, COMMD3, LMO4, CD47, NFKB1, DDX17, PGK1, CTSL, FGFR1OP2, MT1E, IK, CD59, RPS6, RSRP1, CALM2, ACP5, TRIM56, RAN, RPS3A, MT-ND3, GAPT, FLNA, IFIT3, STOM, EHD1, TGOLN2, HLA-DRB5, RGS2, NCKAP1L, MT2A, RNF19B, PIK3AP1, LAPTM5, ANP32A, PCM1, SUN2, EIF3L, MPEG1, FHL3, SAT2, NIT1, ETS2, RPL10, SLC2A6, PSAP, IL2RA, RBL2, CCL7, C1orf162, CCL18, EIF4B, RANBP3, CTSZ, ANKRD22, ASCL2, NENF, MRPS6, FNIP2, C1QB, GRHPR, PPM1M, ENOSF1, SLCO4A1, GIMAP8, ADGRE1, PPP1R9B, SELENOW, ALDOA, UCP2, GIMAP7, CUTA, TNIP2, IFIT1, ERP44, FOSL2, GPR84, TMEM243, EEF1G, GNPAT, RPL4, DDRGK1, SP3, IL3RA, MT-ND2, TNFAIP3, MPHOSPH6, MT-CO1, EIF4A2, LPAR6, EVL, GK, FCGR3B, LTA4H, GSTO1, MRPL41, EEF1A1, DRAM1, XAF1, VSIR, CCDC88A, FGL2, KDELR2, ADIPOR2, ARHGAP9, MYO1F, PRELID1, FAM3A, TPT1, TNS3, ANKRD44, MEF2C, JUND, ICAM2, DOCK8, RNPEPL1, BCL2A1, PILRA, ENO1, RIN2, PITPNA, UTY, MTPN, TM9SF2, RPS27, DOCK10, GLB1, IDH2, LGMN, OAS3, NME2, EID1, PDCD4, RNASE1, CALHM2, RHOB, PTPN1, NUCKS1, TMX4, SLC37A2, NCSTN, CD151, CYBB, ADA, NECTIN2, IFITM3, MT1X, AGA, GLIPR1, BHLHE40, RPL13A, S100A9, PPBP, FPGS, SLC25A19, RPL34, RASA4, MCEMP1, SEPTIN9, FCGRT, IKZF1, CXCL16, RPL27A, ID2, RPS3, MANBA, CALM1, ERCC1, PNISR, COMMD5, H3-3B, GAS7, RNASET2, SPHK1, GPR137B, FUCA1, KLF13, NDUFAF3, PTMA, LITAF, G0S2, CD9, ITM2B, RNF130, GOLGB1, CCNDBP1, PPA1, LNPEP, STX10, PET100, BTG2, AK4, STAT1, PDLIM5, ADSS2, CD300E, HLA-C, TNFAIP8, CD52, CARHSP1, UQCRQ, ASAH1, GAA, INSIG1, ZYX, CD46, SPINT2, IL10, RTN3, PLD1, GBP5, KCNAB2, CACUL1, GSTP1, IL1B, MAPKAPK2, BAZ2A, ALDH2, COX17, KMT2C, GLUL, DNASE2, ATP13A3, SERPINA1, MT-ATP6, CDK5RAP3, ISG20, COX7A2, ERP29, HAVCR2, MFSD1, ARFGAP3, PLAC8, CSDE1, MGLL, MAP3K20, GLIPR2, HMGB1, POLR2L, UPP1, ITGB8, AKR1A1, TNFSF13B, NCF4, RPL3, CXCL5, MIF, FRY, PTAFR, RBM17, RPL17, BAALC, FAM107B, HMGN2, RPL26, TRAF1, CEBPB, PCBP1, TYROBP, CD274, CDC42SE1, RAB24, HLA-DPB1, GPR108, UXT, HRH2, GCH1, NCOA4, LSP1, ZFP36L2, NEU1, PRDX1, DDHD1, WAS, DOK2, LRRK2, TXNIP, NAP1L1, TGFBI, GSN, MARCKS, ATG16L2, USP15, ATP5F1E, N4BP2L2, PHKB, CTSS, PSMA7, ARL6IP1, UBE2J1, RAC1, THBS1, KMO, BNIP2, EIF3F, TECR, DNAJB2, NFAM1, ATP1B3, IL4I1, PNPLA2, TNFRSF1B, SH3PXD2B, HS3ST3B1, LIMK2, FAM174C, CD44, CD99, PLAUR, NUCLEOLIN, CD163, UBE2D1, TMSB10, CEP20, PREX1, RPL5, PTOV1, MKNK1, TMBIM6, VAC14, MAP3K8, SURF4, CLEC7A, CRIP1, NINJ1, RPS5, APP, HIGD1A, NKTR, SOD2, RHOQ, CAT, PLXNB2, GNG10, AGPAT4, PPM1D, RPL36AL, PSENEN, LDHB, PFDN5, IL7R, GMFG, MX2, MBNL1, RPS24, POMP, HGSNAT, RPL9, CYTH1, LAPTM4A, DDX5, CCL2, RPL7, RARA, ARPC4, RHOH, SCPEP1, TUBB6, RPL37A, ADA2, RNF149, ARL8B, NBN, DCAF11, HCK, TBC1D9, CORO1B, JAK3, ELK1, SNX1, PRDX5, CD14, SLC8A1, RPS23, BCL3, CALCOCO1, ITGB1, TRIP10, LYZ, ARRB2, B2M, GAPDH, SLC35E3, FOXN3, PTPN2, RRM2B, CTSH, ST8SIA4, PCID2, MYCBP2, EEF1B2, NACA, SLC75A1, ARID5B, ADAM10, SCAF11, GNG5, MTHFS, RHBDD2, HPCAL1, COMMD4, EWSR1, MAGT1, DYNLRB1, TNIP3, IDO1, ASCC2, APMAP, PSMA6, LILRB1, STK17B, GADD45B, PPDPF, CNPY3, ZC3H12A, ZMIZ1, C1QTNF1, ASL, MAGED2, HLA-DRA, CDKN1B, CD93, TRIM38, CD82, ARL4C, ANXA5, POU2F2, REL, DUSP4, NDUFS6, SLC7A11, VRK2, NAMPT, C5AR1, KHDRBS1, CORO1A, ITGA4, DNAAF1, GPX4, USF1, VPS35, HCST, P4HA1, PDSS1, LARP1B, HCFC1R1, NEK6, IFI6, NDUFS7, PABPC4, TM4SF19, ETV6, PTP4A2, SLAMF1, DHRS4L2, DOCK2, UBC, TMSB4X, BTG1, HLA-DQA1, AIP, UNC119, CEMIP, PARP1, APOBR, MAP3K2, PSME2, LILRB2, PARP4, ATP6AP2, THRAP3, AKR1B1, UBE2F, TRAPPC5, ATP5PB, CCDC107, VAV1, LMBRD1, BCAT1, RSAD2, CCL5, XRCC5, CYTIP, CXCL3, CCNI, ST13, IGSF6, CUL1, CHMP5, SMARCA2, HMG20B, IFITM2, SRP68, ATP6V1F, MTF1, MTSS1, STX3, GADD45GIP1, SMS, PLXDC2, RPS4X, EPB41L3, TIMP1, ACSF3, PABPC1, C1orf122, QSOX1, NPL, DAP, PPIF, BRI3, S100A12, GYPC, NAAA, MBP, ISG15, SCAMP2, GNG2, BEST1, CCL3, PPP2R5C, KCNN4, C1orf21, BTF3, H1-0, UBR5, PSMA2, TADA3, LIMD2, SLC12A9, DYNLT1, MPST, RPN1, IFI27, TSC22D1, PIM1, RPS18, NDUFA10, BEX4, UVRAG, TNS1, RPS15, SBNO2, LIPA, FTH1, RPL13, SPPL2A, MMP14, GJB2, ZRSR2, WBP1L, LAT, CDC42EP2, MYO9B, ERGIC1, HADHA, SEM1, NDUFV3, WSB2, DHRS7, WASHC4, RPS29, HADHB, IFITM1, TMEM138, CLIC4, SIL1, BCAP29, ABI3, ZNF106, RXRA, CD74, YTHDC1, CXCL8, SH3BGRL, TNFSF10, CWC25, PRRC2B, ANKRD11, VPS26B, CCL24, PLA2G7, ATP5IF1, PICALM, OST4, GOLGA7, XAB2, ZNF385A, HLA-DPA1, ACOD1, SLC39A8, SYNGR2, CANX, FYB1, GSTK1, PDCD5, STARD3NL, HSP90B1, CREG1, PDAP1, IL6, HIF1A, RENBP, SAT1, RPL23A, IL13RA1, RAB13, ACAA1, FNDC3A, GRK3, DGCR6L, MT-CYB, NRDC, TXNL4A, PLEK, ZNF217, WTAP, ATOSB, ATP5MF, PDXK, H1-4, FGR, CLEC5A, TBCA, GPRIN3, DNAJA1, ZFP36L1, IRF2BP2, TUBB, PLSCR1, ACSL5, DNAJC3, LMAN2, RPS4Y1, PGLS, IFFO1, MT-ND4, RILPL2, LYN, SMCHD1, NDUFA12, PPT1, VCAN, ELOC, CLEC12A, NDUFV2, PPM1N, GOLM2, NARS1, IFI35, FOS, TMCO1, SEC61G, MFAP5, SNX9, MAP1LC3A, GPI, SAFB2, PLGRKT, SORL1, PITHD1, SEC62, MVP, AHNAK, JOSD2, TMEM59, GTF3C6, NFKBIA, S100A4, DPYD, CEBPD, ATF6B, RPL41, PDIA3, ELF1, ABCC3, ABHD12, CD37, SMIM3, PCMTD1, ACSL1, CXCL1, AKAP9, RESF1, RPL37, TPR, HEXB, ATP5F1A, GLA, NSD1, CD101, LDHA, PPIG, MED28, MT-ND5, DPM3, PTGES3, S100A8, MAN2B1, UGCG, CHMP3, FBP1, JTB, HMOX1, LST1, ADI1, SERPINB2, CSTB, EREG, HSPA4, APOBEC3A, EI24, CTSD, HLA-DQB1, MIS18BP1, MT-ND4L, CARD19, MYO1G, ATM, FBXO34, FAM162A, CYB5R4, GABARAPL1, SEPTIN2, RPL36A, MT-CO2, RAB31, RAB11B, TNFAIP6, TXN, ADM, TSC22D3, MRPL14, HK3, ACIN1, COTL1, RPL18A, CCM2, ARHGAP10, LUC7L3, BASP1, SMARCA5, VMO1, APEH, ABL2, RNF144B, SERPINB1, AKAP13, HLA-DQA2, HLA-DRB1, GIMAP1, CSTA, IFNGR2, AIF1

Column: mmc2.xlsx-cDC2-Unnamed_0
Genes (341): PPP1R15A, PSMD8, TOMM34, EIF1, PNPLA2, CCR1, CYP51A1, SLA, IL3RA, TIMP1, SLAMF7, NECTIN2, GSN, FBXW5, TMEM131L, TMEM41A, IRF8, SLC16A3, CCT7, PTGIR, ETV3, SLAMF9, ADAM10, RAB5C, IRAK4, IQGAP1, FCER1G, CYTH1, ERGIC1, SLC30A7, GPR137B, CD36, TPI1, PPP1R14A, INTS3, CNPPD1, TOMM22, AKAP13, BNIP3, CDC123, PSMB3, PARP14, HSPA5, BATF, DARS1, UGCG, PPDPF, DEPP1, TYROBP, NCCRP1, NIBAN1, SLC5A3, GCSAM, GDI2, DOCK10, NANS, INHBA, TNFSF10, DDX21, STAT5A, ALDOA, CLIC2, HLA-DQA1, BEST1, PSMA2, RTRAF, CXCL5, POLR2K, SMG6, TNFSF13B, HSP90B1, HLA-DRB1, PDZD8, ARFGAP3, H2AZ1, BNIP3L, CCL24, MAPK1IP1L, SNRPC, CD5, AKR7A2, FSCN1, DNAJC15, VAMP8, PTGER4, RPAIN, F11R, ARL8B, GRSF1, SLC9A9, MRPS18B, GNLY, P2RY8, CD63, MRPS16, MAOA, FOS, GIMAP7, NCOA4, CHD6, IL7R, SEPTIN11, ALOX15B, CEP350, TUBB, RAB4A, SRP14, KLF6, VEGFA, MT2A, EPSTI1, SQOR, SRM, VPS13A, MXD1, RBM6, VPS33A, DCAF6, RPS29, GZMB, RBM19, PSMD1, WDR43, MED13, TSPAN13, CD44, CCL22, PPT1, CTSB, CXCL16, NDUFAF3, NCF1, WHAMM, S100A9, PPP1CA, ADAM19, RBM5, DLL4, TUSC2, TEN1, TAP2, PSMC3, UBD, CXCR4, PBXIP1, POLR2B, SNRPG, SATB1, RAD23A, ISG20, GNA12, CAPNS1, LAP3, SOCS2, S100A10, GRINA, CD9, PHB1, RBM17, APEX1, CAPZB, THOC2, SRSF7, ITM2B, PGK1, WARS1, SLAMF1, NFKBIA, LYZ, S1PR1, MIF, PRELID1, PSME2, LYN, TAP1, CCL2, CRELD2, STAT1, H4C3, CD70, ST8SIA4, CD83, LDHA, ANKRD10, LTB, IFNGR2, POLR2G, DDIT4, DSC2, CST3, IL18BP, HIVEP1, LY75, SOX4, H1-4, TVP23A, ALG2, CD7, RBM8A, CD52, RNASET2, NME2, TUBB2A, MRPS6, HERC5, ATXN3, CDKN1A, CCL3, ECE1, CIAO2B, MVD, SLC41A2, GPI, SYNGR2, ITGB2, NIN, DSG2, AIF1, AHCTF1, GAPDH, CIITA, TSPO, SHOC2, PRMT2, TRAF4, GRHPR, NDRG1, LAPTM5, ARID4B, IL6ST, NEFH, MTIF3, VMO1, SDC2, IFNGR1, VPS13C, HAPLN3, NMB, GK, RHOC, MRPL52, ZFP36L1, STX4, ATP5F1C, HSPB1, BCAT1, CXCL13, IER3, HLA-DQA2, P4HA1, UBE2L6, ALKBH7, COX17, TPT1, S100A4, CYP27A1, TYMP, ENPP4, MEF2C, MRPS26, SLC44A1, APOL1, NME1, FKBP3, NDUFAF4, TRIM44, RPL36AL, PSMB8, EMILIN2, PSAP, NKG7, SNRPE, SERPINA1, MACROH2A2, ST3GAL1, TXN, CALCRL, SNX8, IL1B, TTYH2, PLAAT3, BCL3, TIMM13, PRMT1, SEC23B, CTSL, PPA1, GM2A, TUBB4B, PRDX1, TRMT112, IFI6, PLEKHG1, ATF5, STMN1, HLA-E, SNX10, ILF2, SLC38A2, SH3BGRL3, CYP2S1, MMP7, EBI3, IFITM2, SLU7, GNPTAB, SUN2, ITGB1, PDIA3, HLA-DPB1, H3-3B, ARL4C, KMT2A, SPRED2, AP1G2, ATP2B1, ACTN4, ANO6, EXOSC1, IFI44L, PLEKHA5, PTGES3, PHLDA1, SSR4, ZNF706, SORL1, CCL4, FXYD2, LMNA, S100A6, CCL19, CYFIP1, PSMB9, RAB8B, AOAH, CLEC4A, HNRNPH3, TSFM, TMEM123, TTC17, TBC1D4

Column: mmc2.xlsx-dnT-Unnamed_0
Genes (833): EMP3, RNASET2, BACH2, SUMO1, RANBP2, GABARAP, DBI, RPL36AL, XAB2, HNRNPU, PLEKHA1, RSRC1, ITGAE, SESN3, PAK2, PDIA3, CWC22, ITFG2, PPDPF, MRPL57, ATXN2L, DAP3, UFL1, NOC2L, SLC30A7, PPP2R1A, UBQLN2, BAZ1A, ZBTB24, CCT6A, LAPTM5, TMEM123, CAPZB, PSENEN, FRYL, TMEM165, IDI1, IK, TNPO1, NUB1, RALA, IL32, PPP4R3A, MAP3K2, RBIS, FNBP1, HOOK3, PEBP1, PAXX, ZBTB20, HSPA4, NENF, PFDN1, APOL6, ECI2, VPS39, ELF1, KLHDC2, LITAF, GIGYF2, TCOF1, SLC35H1, CD28, TUBA4A, TBL1XR1, BRK1, PPP1CA, RPL35A, ANO6, UTRN, PGK1, PRKCB, CCNH, GALT, TCEA1, WAS, S100A6, NKAP, FNTA, PSMF1, TMEM41B, SNAP23, PGD, CCR7, ZNF708, HMGB2, RHOG, VDAC1, ACTG1, OGFR, SET, DCTN4, NFKB1, SEC31A, GMDS, ATP6V0C, GSDMD, LEPROTL1, CCDC186, HNRNPDL, IFI44L, TNRC6B, CD2, DNAJC8, DNAJB14, CNTRL, BAZ2A, HIGD2A, HEXB, EXOC2, ARPC1B, CHFR, P4HB, RPL31, VPS13D, NDUFA13, USP22, PPWD1, SAP18, RPS27, NDUFB1, BBLN, UQCRB, VPS4A, GRAMD1A, EIF6, CENPT, RNF213, SPN, NBR1, NT5C3A, SRP54, CORO7, DGKE, CDC50A, POLK, ANAPC16, PSMC2, EIF3F, GZMK, CPSF6, MT-ND5, RALGAPA1, BIN2, PPP1R7, LRRC8C, RNF10, PABPC1, APEX1, LYST, ADA2, HAX1, TUBA1A, MESD, NDUFA12, PAG1, ZGPAT, APMAP, MRFAP1L1, PPP6R3, PIGL, POLM, MAZ, PRDM2, SMARCC1, PIK3R1, PAFAH1B1, PTGER4, LY75, STAT4, POLR2J, SGK3, PTPN4, RASAL3, SRSF10, HNRNPH2, IGBP1, HERC1, EIF3K, LIX1L, ATXN7L3B, SP140, IRF9, TAGLN2, KRTCAP2, SMAD3, GUK1, STXBP2, GYPC, CCDC82, TPR, MID1IP1, FERMT3, LARP1, CSK, PSMA4, TMSB4X, CD74, PHF11, RBM6, FAM32A, DYNLT1, ZBTB38, TOR1A, KIF22, NFKBIA, ARHGEF1, TMEM87B, EPS15, PML, CIAO2A, SMC1A, CHCHD5, LRCH3, ATG2B, PAGR1, TNKS2, GNB2, RPS15A, COPS7A, PDE7A, RBM5, FTL, APOBEC3G, KMT2A, ISG20, UBR4, DECR1, PNKP, PKN1, SELPLG, SUB1, PSMC5, POLR1D, AFF1, SMARCC2, TXNDC12, RAC2, SRP68, STX17, STIP1, TUT4, AKIRIN2, SCYL2, CCAR2, DDX39B, CLPX, PLAC8, APC, NKG7, H1-10, STK10, ERAP1, FLNA, RPS17, ABRACL, ABCF1, EDRF1, TMCO1, FNDC3A, CFAP97, TSPO, LAMP2, FKBP8, DDX60L, ERAP2, BLTP2, NCF1, ETHE1, KDM5A, SDCCAG8, COTL1, CIAO1, ERH, TMEM243, CDC5L, WDR37, UPF3B, HERPUD2, TMEM258, BIRC3, SLC25A5, TUSC2, DOCK10, RBBP7, MDFIC, SMARCA5, DDX17, ATP5PD, DCTN2, PCGF5, POLR2H, TMEM263, OLA1, RUNX3, RUNX2, SCAF4, TMEM50A, PBDC1, EDF1, EIF2A, ZMAT2, MARK3, ATF6B, PCBP1, PHIP, PCNX4, NARF, PHB2, GOSR1, CD99, ABCD4, IGF2R, CORO1A, WASF2, RPL37, H4C3, CWC25, CDKN1B, SSB, FEM1B, RPIA, COPS9, SLC7A6, FLT3LG, NGLY1, S100A10, TRNT1, CD247, FBXO9, PMS2, FAM13B, RALGAPB, EIF4G2, SQSTM1, LIMD2, SENP7, MPPE1, TUBGCP2, NFATC2, CYTH4, CCDC85B, DENND4A, TNFRSF1A, TMSB10, GTF3C2, SNRPD2, PHF12, SLU7, MT2A, PHACTR2, RERE, XAF1, FBXW5, ZNF75A, PTDSS1, MED1, SEC22B, POLE3, IPCEF1, RIOK3, GTF2E2, TPM4, CD27, GPBP1L1, CDK5RAP3, MRPS24, UQCR10, GATAD2B, IMP4, ZNF800, RRAGA, TBCC, GPI, PPP1R16B, SMNDC1, PRDX3, SNX9, RRN3, DUSP2, GNG5, REL, BAG1, CNIH1, LARS1, CAP1, CCNI, KDM4C, VMA22, TUFM, LAMP1, MT-ATP8, LSM5, NUCB2, ARHGAP17, RIC8A, UBR2, PTPRC, HSPA9, PA2G4, ETFA, CNPY3, LPGAT1, MAP3K4, MAPK1IP1L, LRRFIP2, GTF2H1, H3-3A, CDC73, MAVS, PHF14, RAB27A, INTS6, MYH9, RAB3GAP1, SPG11, EIF5, ATP2B4, USP9X, SYNGR2, CEP350, RP9, ADA, MRPS7, IFNAR2, PTPRCAP, CITED2, CHI3L2, ZC3H15, CIB1, NUDT22, STX4, BLCAP, PUM2, HLA-DRB1, ACTN1, RNPC3, FAAH2, SRPRA, MANBA, POLR3E, DIDO1, ISG15, PSMA7, TOMM70, DENR, SLC12A6, COQ10A, GINM1, GRB2, HLA-B, PIK3CD, ATP5MJ, PRDX5, TMEM259, ZRANB2, MTRFR, LCOR, HPCAL1, RBL2, STIM2, GIMAP8, B3GAT3, ATP6AP2, RBM48, EIF3H, SUMF2, ASH1L, MKRN1, TRAPPC3, TOMM7, FAM174C, SIGIRR, SECISBP2, SIRAL2, ST6GAL1, COX6B1, CHMP7, FAU, NUDT1, YTHDC1, FLII, CNPY2, RIMOC1, DDX60, SEC61B, BAZ1B, MRPL21, RBMS1, HM13, INPP5D, TSPYL2, NUTF2, KHDC4, RBMX, CMC2, COPG1, CARHSP1, IMP3, TES, SNRPA, SLC75A1, WIPF1, CD96, MARCKSL1, RPL39, PEX16, MYL6, RSL1D1, TIMCC, DDRGK1, PARP4, EIF3A, DERL1, TMEM87A, BLMH, TARDBP, PHYKPL, RNF149, RPSA, THOC2, CYB5B, RSF1, KIF2A, RHOF, SMIM26, HAGH, INO80E, RHOH, ITCH, ARPC5, LRCH1, STX10, SF3B3, SLC38A1, PDIA6, PGAM1, RAB10, UCP2, TSPAN14, POLE4, LGALS3, HDLBP, NAP1L1, AVL9, ITGAL, DDX27, SLA2, ZNF428, ARFGEF1, MEAF6, SELENOK, PPM1G, CEMIP2, PTBP3, UBB, ZFAND3, SNRK, RB1CC1, FXYD2, RSU1, RAPGEF6, RPLP1, MVP, LSM4, RNF114, SUZ12, UXS1, MAP1LC3B, MOB1A, SURF4, SYAP1, CASP4, PLSCR1, GNLY, SYNE1, MMS19, COMMD6, NHP2, LSM2, RASGRP1, BCAS2, OAZ1, DNAJB1, ENTPD4, MON2, LYAR, COX6C, TMA7, ATP5F1D, BRD7, MAPK1, CHD1, SMARCA4, MAPRE2, SUPT4H1, ACAA1, ASXL2, RNMT, CDKN2D, AP2B1, ZNF276, PDE4B, TMEM106B, EID1, AIDA, COMMD7, ATP5ME, SUMO2, VAMP5, ALKBH5, GAPDH, TNIP1, CDC42SE1, NFE2L2, ARF4, MRPL20, BSDC1, THAP7, ATP5PB, IL6ST, CCL5, CELF2, IQGAP1, PPIA, CYB5R3, PPIG, KDSR, CHMP2A, XBP1, MT-ND1, SMPD4, CD59, FIS1, CHD4, SLC25A6, CCDC90B, AKIRIN1, NACA, CD44, RTN4, DAXX, COPS6, IMPDH2, TMEM50B, CD7, SEC62, DPP8, CPSF7, TMEM43, COA4, STAT2, RPAIN, DUT, PFN1, PPP2R2A, C16orf54, SAMHD1, LAP3, CLEC2D, MT-CO2, RNF126, GRIPAP1, GSS, PRR12, SRRM1, TTC14, HAT1, LRRC8D, POLR3GL, PRPF8, DGKA, RAB11A, ACTB, MYG1, ATP5MC2, COG5, ELF2, BRD9, INSIG1, XPC, RAB1B, THEMIS, PRDX6, FOXN3, SIRPG, YIF1B, RNH1, MT-CO1, ACTR10, OSGEP, GIMAP4, PPA2, OAS2, SERBP1, TAX1BP1, HINT1, ATRX, RPL23A, C9orf78, AP1M1, DOCK8, SH3BGRL3, SETD5, VPS36, HSPD1, NUMA1, CFLAR, CFL1, PRKCSH, GPSM3, THOC1, IBTK, TMPO, SLC7A5, ARL2BP, ACTR8, ACSL3, KIF5B, POLR2A, ASL, RPL11, SERPINB9, U2SURP, ATP5F1E, APRT, LYPLA1, RNF7, MGAT1, YJU2B, PTGES3, SAMSN1, ODF2L, HELB, PPP1R18, SRSF4, FKBP11, DEK, GTF2F1, SCAI, SLAMF1, LMBRD1, EHD1, DDX39A, EPM2AIP1, TMEM160, SMG1, BEX4, ATP6V1F, POM121C, PSMD2, SUPT6H, HK1, EIF2B1, PHF5A, CHCHD2, UBR1, ZC3H13, SLC4A7, DCAF5, ALG13, GON4L, LBR, SYF2, PCNP, NCBP2, VMP1, GADD45B, FNBP4, NOP10, DENND2D, DCTN1, GOLGB1, LGALS3BP, GNAI2, CCNK, GHITM, SENP6, TOMM22, KDM3A, EEF1A1, DPEP2, ZDHHC6, GLOD4, SRGN, RACK1, COA3, CEBPZ, MBD1, RALGPS2, GZMA, CAMKMT, TIGIT, SEMA4D, MYL12B, ARFIP1, UBL5, PSMB8, NEMF, NUP98, TXNL1, OXLD1, ILK, ZNF224, STMN1, DTX3L, HSH2D, RPL41, NCOR2, NDUFV2, ZNF22, PSMC4, GRHPR, CAMK4, SLAMF6, JMJD1C, DDX3X, HMGA1, USP47, TBC1D5, PUM1, DEF6, RPL9, USP10, DDX24, NASP, SYNE2, ZNF451, NPC2, ATOSA, PNRC1, CBX5, SETD2

Column: mmc2.xlsx-gdT-Unnamed_0
Genes (58): MT2A, GPI, STAT3, RPL41, LY6E, SYNE2, IRF7, SRRM1, HSP90AB1, HSPB1, SLC2A3, DUSP4, RCSD1, DNAJB1, ZFAND2A, ID3, JUN, GOLGB1, TSPYL2, SRSF2, CDKN1A, DDIT4, IFI44L, NCOA4, GNAI2, TYROBP, TCF7, IFITM1, SUPT4H1, LTB, CCNL1, HSPA1A, S100A4, ISG15, DNAJA1, HSP90AA1, SRSF7, RALA, GPBP1, NAA16, PSME2, RESF1, EIF4A1, HSPA8, CAPN2, PTPRCAP, GADD45B, AHNAK, ID2, GAPDH, ZNF331, RPS27L, RNF114, IFI6, FTH1, LGALS1, STAT1, MX1

Column: mmc2.xlsx-HSPC-Unnamed_0
Genes (493): ATP1A1, CXCL10, TUBA1B, DDIT4, RAB3GAP1, FDFT1, WARS1, NFKBIA, SNRNP40, EBI3, ACKR1, NDUFB4, LGALS9, ZBTB24, AP2B1, PLD3, VPS33B, ETF1, BAALC, IRF7, TGFBR2, TMEM109, MAP3K4, CD82, RHBDD2, SART1, MSN, MTHFD2, TAF9B, GPI, SQSTM1, OAS3, EVL, DBI, CPA3, WRN, TIFA, RPS26, SIRAL2, ZFP36L2, PHB1, SLC38A2, RNF114, G3BP1, LY6E, ITGA5, ATP5ME, MSMO1, CD47, EIF3A, CNN2, PLSCR1, PLXDC2, LAGE3, SOCS1, EPSTI1, EIF4G1, CHST11, TCF7, USP10, SDCCAG8, RNF11, CD7, ITM2C, SCAF11, UQCRFS1, PYURF, HDAC10, CCR7, SPPL2A, ABLIM1, FXYD2, COX8A, GADD45GIP1, FADS2, TNFAIP8, TAPBP, HIGD2A, ENO1, NOLC1, UBE2B, IFI6, REXO2, DNAJC1, CYP51A1, DHCR7, SP100, ZFAND3, PRDX5, HLA-DQA2, SIRT2, MYO9B, SPAG9, TUBB4B, PPIG, COX7A2L, RPS21, LRBA, HMGCS1, H1-2, PITPNC1, HCST, APOC1, DST, TRAF1, ACBD6, EIF3L, EIF3J, ETS2, RPS28, CTNND1, AVP, TUBA1A, RSAD2, NDUFV2, CDKN1B, ADD3, ZNF91, TNFSF10, MX1, GNLY, PHF11, SLC66A2, CTSA, PARP14, STAT1, TAF1D, IFIH1, CEBPB, DDX60L, RDX, TSTD1, UBE2L6, FMNL3, NCOA7, RNF13, CD84, H2AZ2, HCFC1, GDF11, MBD1, GATA2, CLIC1, DDX21, SMARCA5, BMP2K, CEMIP2, DUSP23, CPNE8, HAS1, MYO1G, EIF5B, ICAM1, DHRS9, POLR2A, CYCS, CHCHD10, UFC1, RAB1A, MCTS1, NCF4, SH3BGRL3, LIMD2, PTP4A2, FUZ, PIM3, TRIAP1, TUBB, SELL, PIN4, THOC7, SF3B5, UBE2A, WASF2, ISG20, MT-ND1, CXCL1, MAP4, H1-10, CSF3R, XAF1, BBX, PIGM, PAPSS1, NUDC, BIRC3, ASH1L, POLR2D, SRSF2, HBD, COPB1, SYNC, SLC7A5, TNFSF13B, BRD2, SLC25A36, MORF4L2, TPP1, PSME1, KIFAP3, FOS, CXCL5, CDC42, PSME2, HSPA8, HSH2D, AAGAB, ZNF24, MT-ND3, GALC, NINJ1, TTC9C, SP110, CFDP1, NUMA1, TMEM98, TNFRSF4, S100PBP, IFI44, IL7R, SEPTIN9, SPINK2, SMIM24, ISG15, VAT1, GOLGA4, SAMD9L, ARRB2, DDX39B, VASH1, RO60, APOL6, GLB1, NET1, CIMAP1B, HSPH1, HIVEP2, DTX3L, CYTL1, RPS8, SH3BP5, SEMA4A, YTHDF2, EIF2AK2, HSF1, DYNLT1, MGST1, SPIN1, KIF22, MOSPD2, GAPDH, BABAM1, LACTB, CHMP5, WAPL, COMMD1, INHBA, GBP1, RRP7A, ACSL4, BNIP3, SYNGR2, PRDX1, RPL6, TUFM, PLP2, SOCS2, CD52, SNW1, MX2, AGO2, NFKB1, NCOA3, GSPT1, NOP16, PTBP2, SINHCAF, TMEM97, ERLIN1, ARHGAP5, BDP1, CXCL11, SERPINB6, COXFA4L3, BCOR, USP16, SSTR2, CD99, LSM8, TRIM22, JAK3, TCOF1, NUB1, PDCD4, LCP2, MTOR, RHOG, PRDX2, SRGN, PBXIP1, MT2A, YARS1, SLC3A2, IL11, TYMP, ZNF292, DDX39A, CYREN, IDI1, NAT10, HLA-DRA, EIF5, IPO7, FCER1G, NKG7, IFI35, ARL6IP1, RAD21, PSMB8, CDK6, IFIT1, GBP4, B2M, ZNF804A, BEX2, HLA-A, UBXN4, SOD2, VAPA, SRM, ARHGDIB, TES, TNFRSF9, ATP2B1, HTT, MSH3, RELB, FCER1A, APOBEC3G, LCK, TAP1, HLA-F, TIA1, FDPS, SRSF4, PET100, KCNAB2, LMNA, ZNF654, GLIPR1, FAM174C, HLA-DMB, TMSB4X, HUWE1, P2RY8, TFPI, BBS7, CD38, MRPL14, HLA-DRB5, TYROBP, USP14, PPP6R3, NUCLEOLIN, THBS1, RASSF5, ZNF638, ZBED11, ANPEP, CDC123, ZNF217, CD36, TENT5A, OPTN, RNF167, RBM14, IL1B, UQCC6, IFIT5, ITGAE, IFITM1, EMP3, TMEM176B, ADAM8, ZFP36L1, PTPN6, MIDN, RNF6, OAS2, SORL1, CD74, SAT1, PABPC1, HLA-B, HADHA, GLA, TMOD3, HLA-C, SHPRH, DNAJA1, BIRC2, IFITM3, TPSD1, KDM3A, GMIP, FRY, RPS29, LPP, MT-ND4, IGFBP7, DERL1, SH2D3C, THUMPD2, HERC6, SQLE, SFPQ, PPP1R12A, H1-4, EAF2, LCOR, NFKB2, RTN3, ID3, CPPED1, GRINA, POLR2J, LCP1, JUNB, APLP2, SAMD9, BCL3, PSMB10, PSMA3, MT-ND4L, INSIG1, HSD17B12, N4BP2L2, NAPA, LSM4, IVNS1ABP, IRF1, OXSR1, ACADVL, IL18R1, SLC25A32, PSMA6, CYLD, RBM19, MT-ND2, CALM1, H1-0, BLVRA, TOP2B, MCUB, BACC1, METTL21A, WASHC4, HNRNPU, BCL11A, BHLHE40, ACAT2, TSC22D1, BST2, FYB1, RRP1, UFM1, ECE1, EMD, C1QTNF4, PIM1, MYCBP2, SPRY1, IFI44L, HMBOX1, NADSYN1, EMC2, GBP5, GPATCH4, PICK1, MT-ATP8, MYG1, H1-3, CTSD, SEMA4D, MGST3, BLM, ADGRE2, EEA1, USP47, MRPS18C, CUTA, PLEK, NIPBL
